Paper: PMC8909699
Gene lists read by software from the paper's tables and supplementary files (Rummagene). Names were converted to human gene symbols, whatever the organism studied; row order is not kept.

Column: cancers-14-01165.nxml--Biomarker
Caption: with translational potential in cancer therapy and detail the experimental evidence in multiple tumors (**Table 1**)  The alternative strategies for targeting SOX factors in cancersSOX2SOX4SOX9SOX18SOX6SOX11
Genes (6): SOX11 SOX18 SOX2 SOX4 SOX6 SOX9
